Source: Rummagene, which extracts columns of genes from supplementary tables. Genes are given as human symbols even where the study used another organism, and not in the table's order.

Genes (7): ADAM22 COX11 CSHL1 GPRC5B SLC29A2 THBS1 WIZ
Column: 41598_2021_Article_90171.nxml--Gene_name
Caption: for the meta-analysis of multiple gene expression profiles of TS and its comorbidities i.e., T**2**  List of signature genes of T2DM and RM in TSSLC29A2THBS1GPRC5BCSHL1ADAM22IGHMWIZIGHDCOX11

Genes (214): ABCC1 ABHD1 ABHD2 ADAM22 ADRB1 AGER AKAP10 ALG12 ALOX5 ANKRD13D AOPEP AP5Z1 APLP2 ASXL1 ATF6B ATP9B ATXN7L1 B4GALT1 BAZ2A BCL2L1 BCL6 BICD1 BICRAL BTBD7 C1orf216 C4orf33 C8orf58 CACNG2 CAMTA1 CASK CASP2 CDC34 CDH3 CDK15 CELF1 CEP152 CFAP157 CHGA CNBD2 CNOT2 CRTC2 CSHL1 CUL9 CXCL5 CXCR5 DCAF8 DENND1C DGKZ DLK1 DNHD1 DOT1L DTNA DTYMK DYRK1A EARS2 EDC3 EFNB3 EML4 ENO2 EXOC3L1 FAF1 FAHD2A FAM161A FAM20A FANCC FBLIM1 FBRSL1 FGD6 FKBP8 FLT1 FNDC3B FUT9 GABRB3 GPRC5B GSE1 GUCA1A GUCY1A1 HBB HBG1 HBG2 HES2 HIPK1 HIPK2 HIVEP2 HSPA1L IFT27 IQCH IRGQ ITIH4 JRK KALRN KANSL3 KDM4B KIAA2013 KIF1C KIR2DL5A KLF16 KLHDC9 KMT2A KRR1 LAPTM4B LCP2 MACO1 MAGEC2 MAPT MAST4 MOB2 MTF2 MYADML2 NEK8 NF2 NFATC3 NIPSNAP1 NPC1 NTN5 OASL OGFOD2 PAPOLA PBX2 PBXIP1 PCCB PCDHGA11 PCDHGC3 PCNX2 PCSK6 PDE4DIP PDLIM5 PDXK PERM1 PEX3 PFKP PGAP6 PHF1 PITPNM2 PKDCC PMEPA1 PNMA3 POMT2 POSTN POU2F1 PPFIBP1 PPP6R2 PURB PXN RAB3IP RECQL5 RGS5 RNF213 RPH3AL RPS6KA6 RYK S1PR4 SAMD4B SBF1 SCYL1 SETDB1 SFI1 SLC12A9 SLC15A4 SLC1A6 SLC29A2 SLCO1B3 SMYD2 SNRPN SOCS3 SOX13 SOX2 SPG7 SRC SSPN ST3GAL6 ST7L STAT2 STC1 STK16 STMN2 SYNE2 TAF1C TAT TBC1D32 TBX5 THBS1 THY1 TM7SF2 TNXB TOB2 TOPORS TPM1 TRIB2 TRPM1 TSPAN33 TTC23 UBALD1 UBE2Z UBE3B USP22 VPS37B VWA1 WBP2 WIZ WNT10B WRNIP1 XPO5 YME1L1 YTHDC2 ZBTB10 ZBTB17 ZFHX3 ZFYVE27 ZKSCAN3 ZNF24 ZNF703 ZNF782 ZZEF1
Column: 41598_2021_90171_MOESM2_ESM.xlsx-Table_S1-Table_S1_Common_genes_between_GSE46687_and_GSE58435_of_Turner_Syndrome_TS
Caption: 1. The box plots for the normalized data sets are illustrated in Supplementary Figures **S1**  Supplementary Information 2

Genes (101): ACHE ADAM20 AGO4 ANKRD44 AQP4 ARG1 ARHGAP22 ARID4B ATP9B BET1L BOD1L1 BRD10 CARS1 CCL22 CD96 CEACAM1 CLEC4E CNTLN COX11 CYRIA DEFB132 DNAH1 DPF3 DSEL EFCAB13 EIF2AK4 EMB EMC1 ENAM EPHA8 ETS2 ETV6 EZH1 FANCM FERMT1 FGFR1OP2 FOXK1 FOXN3 FRYL GADD45B GALNT1 GARIN3 GGCX GNAS GNB1L GOPC HAL HEXIM1 HFE HGSNAT IKZF3 IL1R2 IL23A ITPR3 KCNJ15 KRAS LGALS3 LIFR LMO7 LRR1 LRRN3 LST1 MAPK1 MMP28 MRTFA MS4A7 MTHFR MUC4 N4BP2L1 NFATC1 NKAPD1 NNT NR4A1 OCIAD1 OLFM1 PCNX4 PDK4 PDLIM5 PKD1 PKHD1 POGK PRSS12 PTGER3 PTPN22 RGS1 RPL31 SEC11C SLC16A7 SLC5A9 SPON1 SRGAP2 STAT1 SYNCRIP SYTL3 TCAIM TMEM67 TSPAN2 TXNDC2 TYRP1 WWOX ZNF684
Column: 41598_2021_90171_MOESM2_ESM.xlsx-Table_S1-Unnamed_7
Caption: 1. The box plots for the normalized data sets are illustrated in Supplementary Figures **S1**  Supplementary Information 2

Genes (126): ACAD10 ACHE ADAM22 ATP6V1C1 ATP6V1G2 BRCA1 CD52 CD6 CD86 CDK1 CHAF1A CHRNA6 CNOT9 CNPY3 COL11A1 COL13A1 COXFA4L2 CSHL1 CWH43 CYP2R1 CYP3A4 DAO DHFR DLGAP5 DMD DNM2 DOP1A EFCAB6 ELOVL5 ENTPD1 EPB41 EPS8L1 ERG28 ESR2 FBLN1 FBN1 FBXO11 FCMR FGFR4 FXYD2 FXYD6-FXYD2 GABBR1 GABBR2 GFRA2 GGA2 GLUL GNAT1 GNAT3 GPR153 GPRC5B HBEGF HIC1 HIF3A HLA-DPB1 HNF4A HNRNPUL2 IGFBP5 IGSF6 IL33R INPP5D ITGA9 ITGB1BP2 JAG1 JARID2 KCNJ13 KLHL22 KLK8 LILRB3 LIMD2 LOC102723407 LTBP2 LY9 MCPH1 MLIP MS4A4A MSMB NLRP2 NOTCH4 NPEPL1 NRG1 OPRPN PBRM1 PCDH7 PCDHGB7 PDLIM3 PIK3R1 PKNOX1 PLXDC2 PRDM2 PRKCB PRR7 PRSS16 PSG3 PURA RB1 RFPL1 RGS12 RGS14 SAMHD1 SERPINA4 SIPA1L3 SLC13A3 SLC29A2 SLC2A3 SLC4A3 SLC6A2 SLC6A20 SLC6A8 SLC8A1 SMARCC2 SP140 STX6 THBS1 TMCC1 TMEM209 TNC TOR1AIP2 TRAPPC10 TRIM38 TRPV4 TXLNG USP34 WDR76 WIZ ZNF614 ZNF771
Column: 41598_2021_90171_MOESM2_ESM.xlsx-Table_S2-Table_S2_Common_genes_between_GSE23343_and_GSE25724_of_Type_2_Diabetes_Mellitus
Caption: 1. The box plots for the normalized data sets are illustrated in Supplementary Figures **S1**  Supplementary Information 2

Genes (43): ARIH2 ATP6V0A2 CBFB CHGB CLIP1 COIL COX11 CPD CYLD DMAC2L DTNA GIT2 GULP1 HSD17B12 IL6ST MAP9 MATR3 MCOLN3 MEF2A MEF2C MLX NAA15 NEFM NT5C1B-RDH14 PDS5A PPP2CB PRSS23 RALGAPA1 RPL5 SAMM50 SEPHS1 SOD2 TBL1XR1 TFB2M TMED5 TOR1AIP1 TPM4 TSPAN3 TXNDC9 WDR48 YME1L1 ZNF207 ZNF804A
Column: 41598_2021_90171_MOESM2_ESM.xlsx-Table_S2-Unnamed_7
Caption: 1. The box plots for the normalized data sets are illustrated in Supplementary Figures **S1**  Supplementary Information 2

Genes (33): ANXA8 ANXA8L1 AQP9 ARFGEF2 ARHGAP25 ARMH1 ATXN7L1 BAIAP2 CARMIL1 CDKAL1 CMYA5 EGFR EPM2A FGF14 FLI1 GRIK2 HFE IGK ITGB1 KCNH6 LPAR5 MARK1 OR2H1 PGC SLC13A4 SSH3 STMP1 STRC SYNJ2 TMEM144 TPM4 TRIM36 UBE3B
Column: 41598_2021_90171_MOESM2_ESM.xlsx-Table_S3-Table_S3_Common_genes_between_GSE22490_and_GSE26787_of_Recurrent_Miscarriage
Caption: 1. The box plots for the normalized data sets are illustrated in Supplementary Figures **S1**  Supplementary Information 2

Genes (47): ABCF2 APBB2 BAGE BLTP3A CACNA1E CAV2 CD40 CPT1C CXCL13 DLL3 EXOG FANCM FUS GNAL GOLIM4 GRM5 GTPBP10 IKBIP IL12A IL31RA KLHL23 MYLK NIPAL3 P4HA2 PCDHB3 PEX5L PHOSPHO2-KLHL23 PPFIA2 PTPRB RFX4 RGS6 RORA RUNX1 RUNX1T1 SLC35D3 SPART SPTBN1 SYN1 TAF3 THEMIS TOR1AIP1 TPH2 TRABD2B TTLL11 UBE2G2 YME1L1 ZNF99
Column: 41598_2021_90171_MOESM2_ESM.xlsx-Table_S3-Unnamed_7
Caption: 1. The box plots for the normalized data sets are illustrated in Supplementary Figures **S1**  Supplementary Information 2

Genes (44): ACO1 AFF3 ARHGAP19 ATRX BAIAP2 CHLSN CNOT7 COPA CXADR DDX3Y DLX6 DMBX1 FBXO28 FCGR2C FILIP1 FMO5 FRMPD4 GART GNAL GREM2 IRAG1 JHY LIPJ LPCAT2 LRRC8E MCCC2 MCL1 MICAL2 NAIP PAPPA PFKFB4 QTRT2 SAMHD1 SGPP2 STRIP2 TIA1 TRDN UEVLD USP10 USP25 USP9X WFDC9 ZNF226 ZNF652
Column: 41598_2021_90171_MOESM2_ESM.xlsx-Table_S4-Table_S4_List_of_gene_that_changes_their_expression_from_TS_foetus_and_TS_adult
Caption: 1. The box plots for the normalized data sets are illustrated in Supplementary Figures **S1**  Supplementary Information 2

Genes (18): ADAM12 BIRC5 CCDC171 CEND1 CTDSPL FAM78B GABRB1 H1-6 MMP19 NCS1 NT5DC2 POLQ SELENOP SLC35G1 SOBP TREML1 VN1R3 ZNF280A
Column: 41598_2021_90171_MOESM2_ESM.xlsx-Table_S4-Unnamed_5
Caption: 1. The box plots for the normalized data sets are illustrated in Supplementary Figures **S1**  Supplementary Information 2

Genes (8): CCL22 CXCL5 FANCM POU2F1 SLC29A2 THBS1 UBE3B WIZ
Column: 41598_2021_90171_MOESM2_ESM.xlsx-Table_S5-Unnamed_5
Caption: 1. The box plots for the normalized data sets are illustrated in Supplementary Figures **S1**  Supplementary Information 2

Genes (9): ADAM22 ATXN7L1 CCL22 CXCL5 GPRC5B POU2F1 SLC29A2 THBS1 WIZ
Column: 41598_2021_90171_MOESM2_ESM.xlsx-Table_S5-Unnamed_6
Caption: 1. The box plots for the normalized data sets are illustrated in Supplementary Figures **S1**  Supplementary Information 2

Genes (6): ATXN7L1 CCL22 CXCL5 GPRC5B SLC29A2 WIZ
Column: 41598_2021_90171_MOESM2_ESM.xlsx-Table_S5-Unnamed_7
Caption: 1. The box plots for the normalized data sets are illustrated in Supplementary Figures **S1**  Supplementary Information 2

Paper: PMC8140125
